Source: Rummagene, which extracts columns of genes from supplementary tables. Genes are given as human symbols even where the study used another organism, and not in the table's order.

Genes (36): COL6A3, CPNE1, CYP2F1, DGLUCY, FAM20C, GBGT1, HHATL, HLA-DRB1, HYDIN, IFFO2, IGSF3, KIF9, KIR3DL1, KLHL11, KRTAP4-4, LILRB5, LRIT2, MBD3L3, MYH2, NBPF8, OR11H12, OR13C2, OR5P2, PCSK6, PIBF1, RCVRN, RSPH4A, SP110, SYNPR, TACC2, TUFT1, URB2, VEGFC, ZNF415, ZNF571, ZNF717
Column: pone.0175474.s002.docx-0-Genes
Caption: and deletions (indels). Following the variant filtering steps, altogether 33 SNVs and five indels (**S1 Table**)  Variants selected for validation by Sanger sequencing.(DOCX)  Click here for additional data file

Paper: PMC5391938
